Paper: PMC4741824
Gene lists read by software from the paper's tables and supplementary files (Rummagene). Names were converted to human gene symbols, whatever the organism studied; row order is not kept.

Column: oncotarget-06-34030.nxml--Gene
Caption: A number of EGFR aberrations were observed (Table **1**)  Details of gene alterations detected in 15 genesEGFRPTENCDKN2A (p16)CDKN2B (p15)BAP1BCORL1C17orf39CDH1EPHA5ESR1GRIN2AMAP3K1NOTCH3STAG2IKZF1
Genes (13): ESR1, MAP3K1, GRIN2A, IKZF1, BAP1, BCORL1, EPHA5, CDH1, NOTCH3, EGFR, STAG2, GID4, PTEN
